Paper: PMC11326537
Gene lists read by software from the paper's tables and supplementary files (Rummagene). Names were converted to human gene symbols, whatever the organism studied; row order is not kept.

Column: nihms-2013972.nxml-Table_3-Grade
Genes (7): GLDC, AURKA, TUBB2A, MXRA5, MUC16, GSN, PLAU

Column: nihms-2013972.nxml-Table_4-Grade
Genes (9): CDC20, NUAK1, FOXM1, HSPA2, LRRC17, FLRT2, IL12A, MAP4K2, TFPI

Column: NIHMS2013972-supplement-Supplement.docx-0-Gene_symbol
Genes (68): XAF1, COL3A1, HPS3, ABCC10, SRSF11, SRRM2, CP, MRI1, NRBP2, FN1, LENG8, PGLS, IFT80, LAMP1, PAN3, PLAU, ZNF503, TBL1XR1, SIDT2, NRP2, MXRA5, HSPA5, ICAM1, COL5A2, ESD, CALR, SLC34A2, MRPL57, SNX19, USP4, THSD4, PARD6B, CDC42BPA, MUC4, KLK7, CAPZB, SNX21, AEBP1, ADAMTS10, TIPRL, COX5A, PPIC, CHI3L1, CD81, LUC7L3, ITGB5, SPON1, TIMP3, ITM2B, AHNAK2, SPARC, GLDC, PTX3, ARHGAP33, WNT6, ANXA2, AURKA, SFT2D2, COL11A1, TUBB2A, MUC16, RDH13, ACACB, NNMT, RBPMS, VCAN, GSN, DCHS1

Column: NIHMS2013972-supplement-Supplement.docx-1-Gene_symbol
Genes (82): PDGFRA, BAMBI, EMILIN1, GFPT2, PIMREG, SPINK5, NBL1, GEM, HJURP, OSR2, ARHGAP6, PLS3, PDPN, CCN5, FHL2, JAM3, HTRA1, CCN2, KIF18B, PDZRN3, TGFB1I1, LRRC17, FLG, KIT, H3C10, DUSP1, CDC20, CDC7, NR4A1, SYCP2, FBXL7, TXK, ZFP69B, CORO2B, ECM2, AURKB, RGS2, NR2F1, P3H2, ANGPTL4, FCGBP, EPS8, LHFPL6, PAQR4, EGR2, IL12A, NCAPH, MIS18BP1, ASF1B, DCHS1, MAP4K2, POLE2, ACTA2, FLRT2, BICC1, ZFP36, CLIP2, LMNB1, OLFML1, GPD2, GNG11, TFPI, LDB2, IGFBP4, FAT1, DACT1, CDCA8, NDNF, HSPA2, CHST15, ABCA8, FOXM1, PSRC1, PLXDC1, LMOD1, GHR, KLF2, NUAK1, CENPA, RAD54L, SNAP91, NID2
